Gene lists read by software from the paper's tables and supplementary files (Rummagene). Names were converted to human gene symbols, whatever the organism studied; row order is not kept.

Genes (1325): A1CF A2M AARS1 ABAT ABCB1 ABCD3 ABCE1 ABCF1 ACAA1 ACAA2 ACAD9 ACADM ACADSB ACADVL ACAT1 ACAT2 ACIN1 ACLY ACO2 ACOT1 ACOT2 ACOX1 ACP1 ACSF2 ACSL3 ACSL4 ACSL5 ACSS3 ACTB ACTBL2 ACTC1 ACTG2 ACTL6A ACTN1 ACTN4 ADAR ADH5 ADK ADRM1 AFG3L2 AFP AGK AGMAT AGPAT5 AHCY AHNAK AHSA1 AHSG AIFM1 AIFM2 AIMP1 AIMP2 AK2 AK3 AK4 AKR1C1 AKR1C2 AKR1C3 AKR7A2 ALB ALDH18A1 ALDH1A1 ALDH1A2 ALDH1B1 ALDH2 ALDH3A2 ALDH4A1 ALDH5A1 ALDH6A1 ALDH7A1 ALDOA ALDOC ALYREF AMBP ANP32A ANP32B ANP32E ANPEP ANXA11 ANXA4 ANXA5 ANXA6 ANXA7 AP1B1 AP1G1 AP2B1 APEX1 APMAP APOA1 APOA2 APOB APOE APOH APRT ARCN1 ARF3 ARF4 ARF5 ARF6 ARL1 ARL6IP1 ASGR1 ASNS ASPH ATAD3A ATAD3B ATIC ATP13A1 ATP1A1 ATP1A2 ATP1B1 ATP1B3 ATP2A1 ATP2A2 ATP5F1A ATP5F1B ATP5F1C ATP5F1D ATP5F1E ATP5IF1 ATP5ME ATP5MF ATP5MG ATP5MJ ATP5MK ATP5PB ATP5PD ATP5PF ATP5PO ATP6V1A ATXN10 BAG2 BANF1 BAX BCAM BCAP31 BCCIP BCLAF1 BMS1 BOP1 BRIX1 BSG BTF3 BZW1 C1QBP C2orf72 C3 CAD CALR CALU CAND1 CANX CAP1 CAPN1 CAPRIN1 CARHSP1 CAT CBX1 CBX3 CBX5 CCAR2 CCDC47 CCL20 CCN2 CCT2 CCT3 CCT4 CCT5 CCT6A CCT7 CCT8 CD151 CD46 CD59 CD63 CDC42 CDC5L CDK1 CDK5RAP3 CEP290 CFL1 CHCHD2 CHCHD3 CHD4 CHDH CHTOP CISD1 CISD2 CKAP4 CKAP5 CKB CLDN6 CLIC1 CLTA CLTC CLU CMPK1 CNBP CNDP2 CNN2 CNP CNPY2 COA3 COASY COLGALT1 COMT COPA COPB1 COPB2 COPE COPG1 COPG2 CORO1C COX20 COX4I1 COX5A COX5B COX6C COX7A2 COX7C COXFA4 CPD CPNE1 CPNE3 CPOX CPS1 CPSF6 CPSF7 CPT2 CRAT CRELD1 CRYZ CS CSDE1 CSE1L CSNK2A1 CSNK2A2 CSNK2B CSTB CTNNB1 CTNND1 CTSA CTSB CTSD CYB5A CYB5B CYB5R3 CYC1 CYCS CYP27A1 CYP51A1 DAD1 DAP3 DARS1 DARS2 DAZAP1 DBI DBN1 DCXR DDB1 DDI2 DDOST DDX1 DDX17 DDX18 DDX19A DDX21 DDX24 DDX27 DDX39A DDX39B DDX3X DDX46 DDX5 DDX50 DECR1 DEK DHCR24 DHCR7 DHRS2 DHRS4 DHX15 DHX9 DKC1 DLAT DLD DLK1 DLST DNAJA1 DNAJA2 DNAJA3 DNAJB1 DNAJB11 DNAJC10 DNAJC11 DNAJC3 DPM1 DPP4 DPYSL2 DSG2 DSP DSTN DYNC1H1 DYNC2H1 DYNLL1 DYNLL2 ECH1 ECHS1 ECI1 ECI2 EDF1 EEF1A1 EEF1B2 EEF1D EEF1G EEF2 EFTUD2 EHHADH EIF1AX EIF1AY EIF2AK2 EIF2S1 EIF2S2 EIF2S3 EIF3A EIF3B EIF3E EIF3F EIF3G EIF3H EIF3I EIF4A1 EIF4A2 EIF4A3 EIF4B EIF4G1 EIF4G2 EIF5 EIF5A EIF5A2 EIF6 ELAVL1 EMC1 EMG1 EML4 ENO1 ENO2 EPB41L2 EPCAM EPHX1 EPPK1 EPRS1 ERGIC1 ERH ERLIN1 ERLIN2 ERMP1 ERO1A ERP29 ERP44 ESYT1 ETF1 ETFA ETFB ETHE1 EWSR1 EZR F11R F2 FABP1 FAF2 FAM162A FAM3C FARSB FASN FASTKD5 FAU FBL FBXO2 FDFT1 FDPS FDXR FEN1 FGA FGB FGG FH FIS1 FKBP11 FKBP1A FLNA FLNB FLOT1 FLOT2 FMR1 FN1 FTCD FTSJ3 FUBP1 FUBP3 FUS G3BP1 G3BP2 G6PD GALE GANAB GAPDH GAR1 GART GATD3 GCN1 GDI2 GFPT1 GHITM GIGYF2 GK GLDC GLG1 GLRX GLRX5 GLS GLUD1 GMDS GNAI3 GNAL GNAS GNB1 GNB2 GNG5 GNL3 GORASP2 GOT1 GOT2 GPC3 GPI GRHPR GRPEL1 GSPT1 GSR GSTK1 GSTO1 GTF2I GTPBP4 H1-0 H1-10 H1-2 H1-3 H1-4 H1-5 H2AC12 H2AC20 H2AC21 H2AC6 H2AC7 H2AX H2AZ1 H2BC11 H2BC12 H2BC26 HACD2 HACD3 HACL2 HADH HADHA HADHB HAGH HARS1 HBD HDAC1 HDGF HDLBP HEATR1 HIBADH HIBCH HINT1 HINT2 HK1 HK2 HLA-A HM13 HMGA1 HMGA2 HMGB1 HMGB2 HMGB3 HMGCL HMGN1 HMGN4 HMOX2 HNRNPA0 HNRNPA1 HNRNPA1L2 HNRNPA2B1 HNRNPA3 HNRNPAB HNRNPC HNRNPD HNRNPDL HNRNPF HNRNPH1 HNRNPH2 HNRNPH3 HNRNPK HNRNPL HNRNPLL HNRNPM HNRNPR HNRNPU HNRNPUL1 HNRNPUL2 HP1BP3 HSD17B10 HSD17B11 HSD17B12 HSD17B4 HSDL2 HSP90AA1 HSP90AB1 HSP90B1 HSPA1L HSPA4 HSPA5 HSPA8 HSPA9 HSPB1 HSPD1 HSPE1 HSPH1 HYOU1 IARS1 IARS2 ICAM1 IDH1 IDH2 IDH3A IDI1 IGF2BP1 IGF2BP2 IGF2BP3 IGF2R IGSF1 IKBIP ILF2 ILF3 IMMT IMPDH2 IPO4 IPO5 IPO7 IQGAP2 ISOC1 ISOC2 ITGA2 ITGB1 ITIH2 ITPR2 JUP KARS1 KHDRBS1 KHSRP KIF5B KIF5C KPNA2 KPNA3 KPNB1 KRT1 KRT10 KRT12 KRT14 KRT15 KRT18 KRT19 KRT2 KRT23 KRT36 KRT75 KRT8 KRT86 KRT9 KTN1 LAD1 LAMP1 LAMP2 LAP3 LARS1 LASP1 LBR LDHA LETM1 LGALS1 LGALS3 LGALS3BP LMAN1 LMAN2 LMNA LMNB1 LMNB2 LONP1 LONP2 LRPPRC LRRC47 LRRC59 LSS LUZP1 LYAR LYPLA2 LYZ MACROH2A1 MACROH2A2 MAGOH MANF MAOA MAOB MAP1LC3B2 MAP4 MAPRE1 MAPRE2 MARCKS MARCKSL1 MAT1A MATR3 MAVS MCCC1 MCCC2 MCFD2 MCM3 MCM5 MDH1 MDH2 MGST1 MIF MIX23 MKI67 MLEC MMS19 MMUT MOGS MPHOSPH10 MPST MRPL1 MRPL11 MRPL12 MRPL14 MRPL16 MRPL19 MRPL2 MRPL21 MRPL37 MRPL38 MRPL39 MRPL4 MRPL40 MRPL44 MRPL49 MRPL58 MRPS22 MRPS23 MRPS27 MRPS31 MRPS35 MRPS6 MRPS9 MRTO4 MSH2 MSMO1 MT-ATP6 MT-CO2 MT2A MTCH2 MTDH MTHFD1 MTHFD1L MTHFD2 MTOR MTREX MTTP MYBBP1A MYH10 MYH11 MYH14 MYH9 MYL12A MYL6 MYO1B MYO1C NACA NANS NAP1L1 NAP1L4 NAPA NARS1 NAT10 NCBP1 NCOA5 NDRG1 NDUFA10 NDUFA13 NDUFA2 NDUFA5 NDUFA6 NDUFA7 NDUFA8 NDUFA9 NDUFAB1 NDUFB10 NDUFB4 NDUFB9 NDUFC2 NDUFS1 NDUFS2 NDUFS3 NDUFS4 NDUFS5 NDUFS8 NDUFV1 NDUFV2 NHERF1 NIFK NIPSNAP1 NIPSNAP2 NME1 NME2 NMT1 NNT NOC2L NOL11 NOL4L NOL7 NOLC1 NOMO3 NONO NOP2 NOP56 NOP58 NPC2 NPM1 NQO1 NRAS NSDHL NSF NSUN2 NT5E NUCB2 NUCKS1 NUCLEOLIN NUDC NUDT21 NUMA1 NUP205 NUP210 NUP93 OAT OGDH OLA1 OPA1 OSBP OXA1L OXSR1 P4HA1 P4HB PA2G4 PABPC1 PABPC4 PABPN1 PAH PAICS PARK7 PARP1 PC PCBD1 PCBP1 PCBP2 PCBP3 PCCB PCK2 PCNA PCYOX1 PCYT2 PDCD11 PDCD6 PDF PDHA1 PDHB PDHX PDIA3 PDIA4 PDIA6 PDK1 PDLIM1 PDS5A PDS5B PDXDC1 PEBP1 PECR PEG10 PES1 PEX11B PFKL PFN1 PGAM1 PGAM5 PGD PGK1 PGRMC1 PGRMC2 PHB1 PHB2 PHF5A PHGDH PIGS PIPOX PKLR PKM PKP3 PLEC PLIN2 PLOD1 PMPCA PMPCB PNN PNPT1 POLDIP2 POLR1C PON2 POR PPA1 PPIA PPIB PPID PPIF PPIG PPL PPM1G PPP1CA PPP1CB PPP1CC PPP2R1A PRDX1 PRDX2 PRDX3 PRDX4 PRDX5 PRDX6 PRKAR2A PRKCSH PRKDC PRKRA PRMT1 PRNP PRPF19 PRPF40A PRPF6 PRPF8 PRPS1 PRXL2A PSAP PSAT1 PSMA1 PSMA2 PSMA3 PSMA4 PSMA5 PSMA6 PSMA7 PSMA8 PSMB3 PSMC1 PSMC2 PSMC3 PSMC4 PSMC5 PSMC6 PSMD1 PSMD11 PSMD12 PSMD13 PSMD14 PSMD2 PSMD3 PSMD6 PSMD8 PSME1 PSME3 PSPC1 PTBP1 PTGES3 PTPN1 PTRH2 PTTG1IP PUF60 PUM3 PWP2 PYCR1 PYCR2 PYGB QPRT RAB10 RAB11A RAB11B RAB14 RAB18 RAB1A RAB1B RAB21 RAB2A RAB35 RAB5A RAB5B RAB5C RAB6A RAB7A RAB8A RAC1 RAC2 RACK1 RAD50 RALA RALY RAN RANBP1 RANBP2 RANGAP1 RAP1B RARS1 RBBP4 RBM14 RBM17 RBM28 RBM34 RBM39 RBM4 RBM4B RBMX RCC1 RCN1 RCN2 RDH11 RDX REEP5 REEP6 RETSAT RHOA RHOT2 RNPS1 RPL10 RPL10A RPL11 RPL12 RPL13 RPL13A RPL14 RPL15 RPL17 RPL18 RPL18A RPL19 RPL21 RPL22 RPL23 RPL23A RPL24 RPL26 RPL26L1 RPL27 RPL27A RPL28 RPL29 RPL3 RPL30 RPL31 RPL32 RPL34 RPL35 RPL35A RPL36 RPL36A RPL36AL RPL37 RPL37A RPL38 RPL4 RPL5 RPL6 RPL7 RPL7A RPL7L1 RPL8 RPLP0 RPLP1 RPLP2 RPN1 RPN2 RPS10 RPS11 RPS12 RPS13 RPS14 RPS15 RPS15A RPS16 RPS17 RPS18 RPS19 RPS2 RPS20 RPS21 RPS23 RPS24 RPS25 RPS26 RPS27 RPS27A RPS27L RPS28 RPS29 RPS3 RPS3A RPS4X RPS4Y1 RPS4Y2 RPS5 RPS6 RPS6KA1 RPS6KA3 RPS7 RPS8 RPS9 RPSA RRBP1 RRP12 RRP9 RSL1D1 RTCB RTN4 RTRAF RUVBL1 RUVBL2 S100P SAFB SAFB2 SAMM50 SAP18 SAR1A SAR1B SARNP SART3 SBDS SCARB1 SCCPDH SCD SCP2 SDHA SDHB SEC11A SEC13 SEC22B SEC23A SEC23B SEC24C SEC31A SEC61A1 SEL1L SEPTIN7 SEPTIN9 SERBP1 SERPINA1 SERPINA3 SERPINE1 SERPINH1 SET SF3A1 SF3A2 SF3A3 SF3B1 SF3B2 SF3B3 SF3B6 SFN SFPQ SFXN1 SGPL1 SHMT2 SLC16A3 SLC1A5 SLC25A1 SLC25A10 SLC25A11 SLC25A12 SLC25A13 SLC25A3 SLC25A4 SLC25A5 SLC25A6 SLC27A2 SLC2A1 SLC2A3 SLC30A7 SLC38A2 SLC39A7 SLC3A2 SLC7A5 SLIRP SMARCA1 SMARCA5 SMARCC2 SMC1A SND1 SNRNP200 SNRNP70 SNRPA SNRPA1 SNRPB SNRPB2 SNRPC SNRPD1 SNRPD2 SNRPD3 SNTB1 SNU13 SOD1 SOD2 SON SPATS2L SPCS2 SPCS3 SPR SPTAN1 SPTB SPTBN1 SPTBN2 SQLE SQOR SRC SRM SRP14 SRP68 SRP72 SRP9 SRPRA SRPRB SRRM1 SRRM2 SRRT SRSF1 SRSF11 SRSF2 SRSF3 SRSF4 SRSF5 SRSF6 SRSF7 SRSF9 SSB SSBP1 SSR1 SSR3 SSR4 SSRP1 ST13 STAU1 STIP1 STK39 STMN1 STOM STOML2 STT3A STT3B SUB1 SUCLA2 SUCLG1 SUCLG2 SULT1A1 SULT2A1 SUMO2 SUPT16H SURF4 SYNCRIP SYVN1 TACO1 TAF15 TALDO1 TARDBP TARS1 TASOR2 TBL2 TBL3 TCEA1 TCOF1 TCP1 TDRD6 TECR TF TFAM TFRC TGFBI TGFBR3 TGOLN2 THEM6 THOC6 THRAP3 THYN1 TIMCC TIMM13 TIMM44 TIMM50 TIMM9 TKFC TKT TLN1 TLN2 TM9SF2 TM9SF3 TM9SF4 TMCO1 TMED10 TMED2 TMED4 TMED5 TMED7 TMED9 TMEM214 TMEM43 TMEM97 TMPO TMT1A TMT1B TMX1 TNPO1 TOMM22 TOMM40 TOMM5 TOMM70 TOP1 TOP2A TOP2B TPD52L2 TPI1 TPM1 TPM3 TPM4 TPT1 TRA2B TRAM1 TRAP1 TRIM25 TRIM28 TRMT10C TSFM TSPAN6 TST TTC38 TTLL12 TUBA1A TUBA1B TUBA1C TUBB TUBB2A TUBB3 TUBB4B TUBB6 TUFM TXN TXNDC12 TXNDC5 U2AF1 U2AF2 U2SURP UBA1 UBA52 UBA6 UBE2N UBTF UCHL5 UFL1 UGDH UGGT1 UGP2 UMPS UQCR10 UQCRB UQCRC1 UQCRC2 UQCRFS1 UQCRH USP10 USP39 USP7 UTP15 UTRN VAMP3 VAPA VAPB VARS1 VAT1 VCP VDAC1 VDAC2 VDAC3 VIL1 VPS35 VPS4A VSNL1 VTN WARS1 WDR1 WDR3 WFS1 WWC3 XPO1 XPO5 XPOT XRCC5 XRCC6 YARS1 YARS2 YBX1 YBX3 YME1L1 YWHAB YWHAE YWHAG YWHAH YWHAQ YWHAZ ZMPSTE24
Column: pone.0106973.s001.xlsx-P1_Data-Gene_name; pone.0106973.s001.xlsx-P1_Data-Gene_names_PREFERRED
Caption: 18, 2013 and used to select proteins from the basic data file (Please see: **File S1**)  All the supporting information has been collected into one file for the convenience of the reader. The material is presented as an excel spreadsheet to make it easily accessible. In File S1, the information is presented on different tabs. The supporting information is divided into 6 parts: TOC. Table of contents; P1_data. Basic proteomic data. The basic data set; P2_Histogram. Distribution of protein changes against the degree of change. The ratio of change for each protein (in HepG2/C3A cells growing at dynamic equilibrium in 22 day old 3D spheroid cultures divided by that seen in exponentially growing cells grown using the classical 2Dculture) was grouped and the number of proteins in each group was then plotted against the ratio of change. The dotted line is the reciprocal plot to emphasise the skewedness of the distribution. Fold change is expressed as the log2. n = 4; P3. Extended results description. This section provides a detailed explanation for the statements made in the result section. It has multiple tabs corresponding to the headings used in the ‘results’ section; P4_Dot-plot_Spliceosome. The Spliceososme. Spliceosome proteins have been grouped according to subunit structure plotted against their ratio of change (3D/2D). Fold change is expressed as the log2. Error bars are shown and the average is indicated by the broad grey bar. n = 4; P5_Subunit_Statistics. Statistical comparisons of protein expression in macromolecular subcomplexes. Proteins were grouped into sub-complexes and all possible combinations of the groups were compared using a standard two-tailed T test; P6_tRNA-MSC. Comparison of the changes in the ratio of abundance of tRNA synthetases which are part of the MSC complex with those that are not. tRNA synthetases have been grouped according to whether they form part of the MSC complex or not and plotted against their ratio of change (3D/2D). Fold change is expressed as the log2. Error bars are shown and the average is indicated by the broad grey bar. n = 4.(XLSX)  Click here for additional data file

Genes (23): ACTB ACTBL2 ACTC1 ACTG2 CFL1 DSTN EZR FLNA FLNB HSPH1 MYH10 MYH9 MYL12A MYL6 MYO1B MYO1C NHERF1 PFN1 TPM1 TPM3 TPM4 UTRN VIL1
Column: pone.0106973.s001.xlsx-Actin-Gene_name

Genes (18): DYNC1H1 DYNC2H1 DYNLL1 DYNLL2 EML4 KIF5B KIF5C KTN1 MAP4 MAPRE1 MAPRE2 TUBA1A TUBA1B TUBA1C TUBB TUBB2A TUBB3 TUBB4B
Column: pone.0106973.s001.xlsx-Microtubules-Gene_name

Genes (12): KRT1 KRT10 KRT15 KRT18 KRT19 KRT23 KRT8 KRT9 LMNA LMNB1 LMNB2 RPSA
Column: pone.0106973.s001.xlsx-Int_Fil-Gene_name

Genes (15): ACTN1 ACTN4 AHNAK CTNNB1 CTNND1 DSG2 DSP F11R FN1 ITGA2 ITGB1 JUP LGALS1 LGALS3 PLEC
Column: pone.0106973.s001.xlsx-ECM-Gene_name

Genes (39): ACO2 ALDOA ALDOC CS DLAT DLD DLST ENO1 FH G6PD GAPDH GPI HK2 IDH3A MDH1 MDH2 OGDH PC PDHA1 PDHB PDHX PFKL PGAM1 PGD PGK1 PKM PYGB SDHA SDHB SLC25A1 SLC25A10 SLC25A11 SUCLA2 SUCLG1 SUCLG2 TALDO1 TKT TPI1 UGP2
Column: pone.0106973.s001.xlsx-Glycol_Ac-CoA_TCA-Gene_name

Genes (76): AIFM1 AIFM2 ATP5F1A ATP5F1B ATP5F1C ATP5F1D ATP5F1E ATP5ME ATP5MF ATP5MG ATP5PB ATP5PD ATP5PF ATP5PO CAT COX4I1 COX5A COX5B COX6C COX7A2 COX7C COXFA4 CYB5A CYB5B CYB5R3 CYC1 CYCS FIS1 GSR HSD17B10 MAOA MAOB MT-CO2 NDUFA10 NDUFA13 NDUFA2 NDUFA5 NDUFA6 NDUFA7 NDUFA8 NDUFA9 NDUFAB1 NDUFB10 NDUFB4 NDUFB9 NDUFC2 NDUFS1 NDUFS2 NDUFS3 NDUFS4 NDUFS5 NDUFS8 NDUFV1 NDUFV2 OGDH PARK7 PDHA1 PDHB PDHX PRDX1 PRDX2 PRDX3 PRDX4 PRDX5 PRDX6 RHOT2 SDHA SDHB SOD1 SOD2 UQCR10 UQCRB UQCRC1 UQCRC2 UQCRFS1 UQCRH
Column: pone.0106973.s001.xlsx-Ox_phos-Gene_name

Genes (22): ACAA1 ACAA2 ACADM ACLY ACSL3 ACSL4 ACSL5 ECH1 ECHS1 ECI1 ECI2 EHHADH HADH HADHA HADHB HSD17B10 HSD17B11 HSD17B12 HSD17B4 HSDL2 SLC25A1 SLC27A2
Column: pone.0106973.s001.xlsx-Fatty_acid-Gene_name

Genes (14): ACAT1 ACAT2 CYP51A1 DHCR24 DHCR7 FDFT1 FDPS HADHA HADHB IDI1 LSS MSMO1 NSDHL SQLE
Column: pone.0106973.s001.xlsx-Cholesterol-Gene_name

Genes (11): CAT G6PD HBD HYOU1 PARK7 PSMA7 TF TFRC TXNDC12 TXNDC5 UGDH
Column: pone.0106973.s001.xlsx-pOxygen-Gene_name

Genes (35): AIFM1 AIFM2 BAX BCLAF1 CAT CDC42 CDC5L CDK1 CDK5RAP3 CSE1L CYCS FUBP1 FUBP3 G6PD HBD HYOU1 MCM3 MCM5 MKI67 MTOR NRAS PARK7 PPP1CA PPP1CB PPP1CC PPP2R1A PSMA7 RAC1 RAC2 SON TF TFRC TXNDC12 TXNDC5 UGDH
Column: pone.0106973.s001.xlsx-Cell_growth-Gene_name

Genes (31): APEX1 CHTOP DDX17 H1-0 H1-10 H1-2 H1-4 H1-5 H2AC12 H2AC20 H2AC21 H2AC7 H2AX H2AZ1 H2BC11 H2BC12 HDAC1 MACROH2A1 MACROH2A2 MMS19 MSH2 PCNA PRMT1 RAD50 RBBP4 SSRP1 SUPT16H UBA1 UBE2N XRCC5 XRCC6
Column: pone.0106973.s001.xlsx-Nucleus-Gene_name

Genes (20): AIFM2 CDK1 CSDE1 CSNK2A1 CSNK2A2 CSNK2B CTNNB1 CTNND1 G3BP1 G3BP2 IQGAP2 KHDRBS1 NDRG1 NME1 NME2 NRAS NSUN2 NUCKS1 RALA SRC
Column: pone.0106973.s001.xlsx-Oncogenes-Gene_name

Genes (9): ACTL6A BTF3 GTF2I RUVBL1 RUVBL2 SMARCA1 SMARCA5 UBTF YBX1
Column: pone.0106973.s001.xlsx-Trans_factors-Gene_name

Genes (13): BCLAF1 EDF1 EEF1A1 FUS NME1 NME2 POLR1C PTRH2 SUB1 TAF15 TCEA1 TFAM TRIM28
Column: pone.0106973.s001.xlsx-Transcription-Gene_name

Genes (12): ANP32A ANP32B ANP32E CPSF6 CPSF7 NCBP1 NUDT21 PABPC1 PABPC4 PABPN1 SET SSB
Column: pone.0106973.s001.xlsx-RNA_processing-Gene_name

Genes (26): DDX1 HNRNPA0 HNRNPA1 HNRNPA2B1 HNRNPA3 HNRNPC HNRNPF HNRNPH1 HNRNPH2 HNRNPH3 HNRNPK HNRNPL HNRNPLL HNRNPU HNRNPUL1 HNRNPUL2 PCBP1 PCBP2 PCBP3 RALY SNRPB SNRPB2 SNRPC SNRPD1 SNRPD2 SNRPD3
Column: pone.0106973.s001.xlsx-hnRNP-Gene_name

Genes (71): A1CF ADAR CDC5L DDX18 DDX19A DDX24 DDX27 DDX39A DDX39B DDX3X DDX46 DEK DNAJB11 EFTUD2 EIF4A3 ELAVL1 HNRNPAB HNRNPD HNRNPDL KHDRBS1 KHSRP MAGOH PABPC1 PABPC4 PHF5A PNPT1 PRPF19 PRPF40A PRPF6 PRPF8 PTBP1 RBM14 RBM17 RBM28 RBM34 RBM39 RBM4 RBM4B RBMX RNPS1 SF3A1 SF3A2 SF3A3 SF3B1 SF3B2 SF3B3 SF3B6 SFPQ SNRNP200 SNRNP70 SNRPA SNRPA1 SNRPB SNRPB2 SNRPC SNU13 SRRM1 SRRM2 SRSF1 SRSF11 SRSF2 SRSF3 SRSF4 SRSF5 SRSF6 SRSF7 SYNCRIP TARDBP U2AF1 U2AF2 USP39
Column: pone.0106973.s001.xlsx-Spliceosome-Gene_name

Genes (19): AARS1 AIMP1 AIMP2 DARS1 DARS2 EPRS1 FARSB HARS1 IARS1 IARS2 KARS1 LARS1 NARS1 RARS1 TARS1 VARS1 WARS1 YARS1 YARS2
Column: pone.0106973.s001.xlsx-tRNA_charging-Gene_name

Genes (22): EIF1AX EIF1AY EIF2AK2 EIF2S1 EIF2S2 EIF2S3 EIF3B EIF3E EIF3F EIF3G EIF3H EIF3I EIF4A1 EIF4A3 EIF4B EIF4G1 EIF4G2 EIF5A EIF5A2 PABPC1 PABPC4 PABPN1
Column: pone.0106973.s001.xlsx-Translation-Gene_name

Genes (119): DAP3 DDX21 DDX5 DDX50 DKC1 FAU MRPL1 MRPL11 MRPL12 MRPL14 MRPL16 MRPL19 MRPL2 MRPL21 MRPL37 MRPL38 MRPL39 MRPL4 MRPL40 MRPL44 MRPL49 MRPS22 MRPS23 MRPS27 MRPS31 MRPS35 MRPS6 MRPS9 NOLC1 NOP56 NOP58 NPM1 PES1 RPL10 RPL10A RPL11 RPL12 RPL13 RPL13A RPL14 RPL15 RPL17 RPL18 RPL18A RPL19 RPL21 RPL22 RPL23 RPL23A RPL24 RPL26 RPL26L1 RPL27 RPL27A RPL28 RPL29 RPL3 RPL30 RPL31 RPL32 RPL34 RPL35 RPL35A RPL36 RPL36A RPL36AL RPL37 RPL37A RPL38 RPL4 RPL5 RPL6 RPL7 RPL7A RPL7L1 RPL8 RPLP0 RPLP1 RPN1 RPN2 RPS10 RPS11 RPS12 RPS13 RPS14 RPS15 RPS15A RPS16 RPS17 RPS18 RPS19 RPS2 RPS20 RPS21 RPS23 RPS24 RPS25 RPS26 RPS27 RPS27A RPS27L RPS28 RPS29 RPS3 RPS3A RPS4X RPS4Y1 RPS5 RPS6 RPS6KA3 RPS7 RPS8 RPS9 RPSA RRBP1 SEC61A1 SRSF9 UBA1 UBA52
Column: pone.0106973.s001.xlsx-Ribosome-Gene_name

Genes (31): BAG2 CCT2 CCT3 CCT4 CCT5 CCT6A CCT7 CCT8 DNAJA1 DNAJA2 DNAJA3 DNAJB1 DNAJC11 DNAJC3 HSP90AA1 HSP90AB1 HSP90B1 HSPA1L HSPA4 HSPA5 HSPA8 HSPA9 HSPB1 HSPD1 HSPE1 PPIA PPIB PPID PPIF PPIG STIP1
Column: pone.0106973.s001.xlsx-Protein_folding-Gene_name

Genes (89): AP1B1 AP1G1 AP2B1 ARCN1 ATP1A1 ATP1A2 ATP1B1 ATP1B3 ATP2A1 ATP2A2 CLTA CLTC COPA COPB1 COPB2 COPE COPG1 CSE1L IGF2R IPO4 IPO5 IPO7 KPNA2 KPNA3 KPNB1 LMAN1 LMAN2 RAB10 RAB11A RAB11B RAB14 RAB18 RAB1A RAB1B RAB21 RAB2A RAB35 RAB5A RAB5C RAB6A RAB7A RAB8A RAN RANBP1 RANBP2 RANGAP1 RCC1 SEC11A SEC13 SEC22B SEC23A SEC23B SEC24C SEC31A SEC61A1 SLC16A3 SLC1A5 SLC25A1 SLC25A10 SLC25A11 SLC25A13 SLC25A3 SLC25A4 SLC25A5 SLC25A6 SLC2A1 SLC2A3 SLC30A7 SLC38A2 SLC39A7 SPCS2 SPCS3 SURF4 TIMM13 TIMM44 TIMM50 TIMM9 TM9SF2 TM9SF3 TM9SF4 TNPO1 TOMM22 TOMM40 TOMM5 TOMM70 VPS35 VPS4A XPO1 XPO5
Column: pone.0106973.s001.xlsx-Transport-Gene_name

Genes (29): PSMA1 PSMA2 PSMA3 PSMA4 PSMA5 PSMA6 PSMA7 PSMB3 PSMC1 PSMC2 PSMC3 PSMC4 PSMC5 PSMC6 PSMD1 PSMD11 PSMD12 PSMD13 PSMD14 PSMD2 PSMD3 PSMD6 PSMD8 UBA1 UBE2N UCHL5 USP10 USP39 USP7
Column: pone.0106973.s001.xlsx-Ubiquitin-Proteasome-Gene_name

Paper: PMC4164521
